Paper: PMC8635790
Source: Rummagene, which extracts columns of genes from supplementary tables. Genes are given as human symbols even where the study used another organism, and not in the table's order.

Column: Table_1.xlsx-Suppl_Table_1_HC_vs_steatosis-Unnamed_1
Caption: included in the comparison between HC and steatosis across the datasets is available in **Supplementary Table 1**  Click here for additional data file
Genes (158): MAPK14, IL6, NAT8, SELENOH, GSS, PRDX4, IFNG, SEPHS2, APOB, GPX4, IL1B, GPX3, TNF, ATG7, SP1, SAA1, LPCAT3, NFIX, PLAT, PNPO, SCLY, STEAP3, SELENOV, PRDX3, MAP1LC3B, F7, PRNP, EEFSEC, SAT2, PRDX5, ABCA1, DIO2, IDH1, SLC7A11, TXN2, GSTM2, RPL30, SARS2, SELENOO, NOX5, GSTO2, MGST1, FABP1, MSRB1, ATG5, NCOA4, SLC3A2, SELENOW, CYP1A1, MAP1LC3A, PLG, TFRC, HBB, FTL, SELENOT, FOS, JUN, VDAC3, GCLC, SLC40A1, ALOX5AP, GSTT2, GPX2, XDH, ICAM1, DIO1, NOX1, SELENOK, PCBP2, MAP1LC3C, GSR, SELENOF, ACSL1, NOX3, SAA4, OPLAH, CAT, SERPINA3, NQO1, TXN, FTMT, RFK, NFKB1, F2, SAT1, CTH, GSTA5, MPO, MTHFR, GSTT1, VDAC2, SELENON, SLC11A2, PTGS2, ACSL5, ALOX5, APOA1, TRNAU1AP, HBA1, G6PD, CBS, GGCT, TXNRD2, JUNB, SP3, KMO, PTGS1, ACSL4, SOD1, SCARB1, CP, MTR, TF, CRP, FTH1, GGT1, PRDX1, DIO3, TP53, NFKB2, TXNRD3, CCL2, SERPINE1, NFE2L2, ACSL3, SLC39A14, TXNRD1, ANPEP, GSTO1, CYBB, GPX6, GCLM, KYNU, SAA2, SELENBP1, MT1X, SEPSECS, TXNDC12, ALOX15B, FLAD1, GSTA1, SELENOI, NOX4, ALB, PRDX2, GPX1, SELENOM, MAOA, SOD3, INSR, GGT5, SELENOP, SLC39A8, RELA, SELENOS, PCBP1, GSTM1, HMOX1

Column: Table_1.xlsx-Suppl_Table_2_HC_vs_NASH-Unnamed_0
Caption: included in the comparison between HC and steatosis across the datasets is available in **Supplementary Table 1**  Click here for additional data file
Genes (156): FTL, KYNU, PCBP1, MPO, GSTT2, SELENOO, SELENOI, SLC39A8, GPX3, PRDX3, SELENOH, SELENBP1, GGCT, ATG5, GPX2, SELENOT, LPCAT3, PRDX1, SLC39A14, RFK, APOA1, CTH, GCLM, PTGS2, ANPEP, VDAC2, CP, ALOX5, KMO, ACSL1, DIO3, MAOA, ACSL5, G6PD, GSTA1, MTHFR, VDAC3, RELA, SEPHS2, OPLAH, JUNB, MSRB1, SAT1, SEPSECS, SP1, PRDX4, SELENOM, NFE2L2, HBB, FOS, IL1B, TXNRD3, CAT, TNF, TXN, XDH, EEFSEC, RPL30, NOX3, INSR, F7, GSTA5, PRDX2, GSTO1, NCOA4, MT1X, SAT2, CYP1A1, TFRC, PNPO, HMOX1, GSS, ACSL6, DIO2, ALOX15B, SELENOS, GSTM1, NQO1, SCLY, SELENOF, GCLC, JUN, CCL2, FTMT, SELENON, ABCA1, CYBB, DIO1, IDH1, SLC7A11, ICAM1, PRDX5, NAT8, GSTO2, GGT1, SELENOV, NFKB2, GPX4, F2, PTGS1, MAP1LC3A, IFNG, IL6, SOD1, CBS, NFKB1, FLAD1, TXNRD1, SOD3, SELENOW, ALOX5AP, GGT5, SLC11A2, PRNP, MTR, GSR, SLC3A2, NOX4, ALB, GPX6, SLC40A1, MAPK14, TXN2, PLAT, SAA1, TXNRD2, TRNAU1AP, MAP1LC3C, TXNDC12, HBA1, ACSL3, PCBP2, SELENOK, SAA4, SP3, SARS2, GPX1, STEAP3, ATG7, FTH1, ACSL4, TF, GSTM2, NOX1, APOB, SCARB1, CRP, SAA2, NFIX, MAP1LC3B, FABP1, SELENOP, MGST1, PLG, TP53, SERPINE1

Column: Table_1.xlsx-Suppl_Table_2_HC_vs_NASH-Unnamed_1; Table_1.xlsx-Suppl_Table_3_HOC_vs_steatosis-Unnamed_1; Table_1.xlsx-Suppl_Table_4_HOC_vs_NASH-Unnamed_1
Caption: included in the comparison between HC and steatosis across the datasets is available in **Supplementary Table 1**  Click here for additional data file
Genes (159): PNPO, DIO1, NFKB1, TXNDC12, GGT5, SAA4, SELENOW, GSTO2, SELENBP1, ACSL6, PLG, SLC7A11, NFKB2, TXN2, PRDX2, ALOX15B, PTGS2, INSR, GSTT2, SAT2, SLC39A14, KMO, IFNG, SEPHS2, SELENOM, RELA, SLC40A1, SELENOO, NFIX, MAPK14, SARS2, SERPINE1, GGT1, PRNP, NFE2L2, SLC11A2, VDAC2, CRP, CP, SELENOI, GPX6, GSTA1, SP3, NAT8, TXNRD3, ALOX5AP, SAA1, SELENOS, MGST1, SEPSECS, PRDX5, ATG7, ICAM1, PCBP1, GPX1, TF, SERPINA3, GSS, PRDX4, PCBP2, MAP1LC3B, G6PD, OPLAH, GGCT, TXN, ACSL1, CTH, TXNRD1, DIO2, TXNRD2, CYBB, TFRC, RFK, MTHFR, SP1, SOD3, ACSL5, MPO, FTL, HBA1, MAP1LC3A, SCLY, CCL2, KYNU, GSTM2, GSTM1, CAT, CBS, SAA2, MAP1LC3C, ACSL3, FTH1, FLAD1, SELENON, IL1B, PRDX1, NOX3, MSRB1, HBB, SELENOF, RPL30, SELENOT, GPX3, APOA1, SELENOK, ALOX5, SELENOV, GSTO1, TP53, FOS, EEFSEC, SAT1, NOX5, GSTA5, LPCAT3, GSR, ACSL4, PLAT, IL6, PRDX3, F7, ABCA1, GPX4, NOX4, MAOA, HMOX1, SELENOH, SLC39A8, GPX2, GSTT1, F2, STEAP3, XDH, NCOA4, ATG5, FABP1, JUN, IDH1, TNF, MT1X, ANPEP, CYP1A1, NOX1, SELENOP, PTGS1, MTR, TRNAU1AP, SCARB1, ALB, VDAC3, GCLM, SLC3A2, APOB, FTMT, NQO1, SOD1, DIO3, JUNB, GCLC
